Paper: PMC6348486
Source: Rummagene, which extracts columns of genes from supplementary tables. Genes are given as human symbols even where the study used another organism, and not in the table's order.

Column: LSA-2018-00219_Supplemental_Material_Data_Set_2.xlsx-Sheet1-Gene_names
Genes (72): MRPL45, MRPL13, MRPL21, MRPL19, MRPL4, MRPL9, MRPL32, KGD4, MRPS11, MRPL42, MRPL43, MRPL48, MRPS33, MRPL55, MRPS18A, MRPS31, MRPL41, MRPS34, MRPL3, MRPL24, MRPS9, MRPL27, MRPS14, MRPL53, MRPS5, MRPL20, MRPS17, MRPL47, MRPL57, MRPS7, MRPS28, MRPS23, MRPS27, MRPS12, MRPS22, MRPS30, MRPL44, MRPL38, MRPL15, MRPL11, MRPL17, MRPL23, MRPL58, MRPL49, MRPS15, MRPS16, MRPL39, MRPS18B, MRPL35, MRPL1, MRPL10, MRPL18, DAP3, MRPS2, MRPL2, MRPL14, MRPL50, PTCD3, MRPS35, MRPL22, MRPL30, MRPS18C, MRPS25, MRPS6, MRPL28, MRPL46, MRPS26, MRPL54, MRPL37, GADD45GIP1, MRPL16, MRPL40
